Paper: PMC4542010
Gene lists read by software from the paper's tables and supplementary files (Rummagene). Names were converted to human gene symbols, whatever the organism studied; row order is not kept.

Column: main.nxml--Gene_symbol
Caption: in regulation of apoptosis (Table 1), and ninety have function in cell cycle regulation (**Table 2**)  Cell cycle regulatory genesVRK1GINS2POLA2SKP2PLK2DUSP6ACTR1BFGF19CDC25AESCO2PSMD2DSCC1ING3TUBB6NR2F1KLHDC1S100A10GADD45AJUNPLK3BICC1TTKPMP22TP53HNRNPA1L2VEGFAINCENPMYBL1PABPC1LJDP2FBXL17ELAVL2A1CFCDKN1ACCNE1DTNAEMP1EMP3CNTN1EGR1FKBP4MYBL2PCNAMAPK4ROBO1TXNCDKL2ORC1BUB1ETV5RPS6KA5ETV1E2F1JUNDSKILHDAC5USTKIF20ARASGRP1SFNPOLHBTG2ZFP36L2RAPGEF4POLIFKBP9HS2ST1ESPL1SESN1RPS6KA6HUNKMYO1DTUBE1FKBP10MOB3BDUSP16SESN2CCNB1GINS4BRSK1CORO6CDKN2BMSI2SLFN5DBF4BSIK1PTPDC1WDR49AURKAPOLQ
Genes (90): A1CF, ACTR1B, AURKA, BICC1, BRSK1, BTG2, BUB1, CCNB1, CCNE1, CDC25A, CDKL2, CDKN1A, CDKN2B, CNTN1, CORO6, DBF4B, DSCC1, DTNA, DUSP16, DUSP6, E2F1, EGR1, ELAVL2, EMP1, EMP3, ESCO2, ESPL1, ETV1, ETV5, FBXL17, FGF19, FKBP10, FKBP4, FKBP9, GADD45A, GINS2, GINS4, HDAC5, HNRNPA1L2, HS2ST1, HUNK, INCENP, ING3, JDP2, JUN, JUND, KIF20A, KLHDC1, MAPK4, MOB3B, MSI2, MYBL1, MYBL2, MYO1D, NR2F1, ORC1, PABPC1L, PCNA, PLK2, PLK3, PMP22, POLA2, POLH, POLI, POLQ, PSMD2, PTPDC1, RAPGEF4, RASGRP1, ROBO1, RPS6KA5, RPS6KA6, S100A10, SESN1, SESN2, SFN, SIK1, SKIL, SKP2, SLFN5, TP53, TTK, TUBB6, TUBE1, TXN, UST, VEGFA, VRK1, WDR49, ZFP36L2
